Paper: PMC3754795
Gene lists read by software from the paper's tables and supplementary files (Rummagene). Names were converted to human gene symbols, whatever the organism studied; row order is not kept.

Column: 1471-2105-14-241.nxml--Gene
Caption: of CE is represented by a single example. As can be seen from Table **3**  Composite element in prostate specific promotersATGAGGCAAT cggcact GTTGCCACATMOB4OCLNEPB41L2NET1ZNF843SHROOM4ATGTGGCAAC agtgccg ATTGCCTCATC3orf15TP63C1QTNF7SULF1AFF3MAD1L1KIAA1539SLC22A18SDR39U1COL4A6
Genes (16): COL4A6, OCLN, MOB4, EPB41L2, AFF3, SULF1, MAD1L1, ZNF843, NET1, SLC67A1, TP63, CFAP91, SDR39U1, SHROOM4, C1QTNF7, ATOSB
